Paper: PMC6264874
Source: Rummagene, which extracts columns of genes from supplementary tables. Genes are given as human symbols even where the study used another organism, and not in the table's order.

Column: pgen.1007795.s010.docx-0-ARF_ARL
Caption: codes for 19 proteins annotated as ARF or ARF-LIKE (ARL) GTPases (Fig 1A and **S1 Table**)  Evolutionary distribution of ARFs and ARLs within the Archaeplastida: Isoform numbers and sequence identity to Arabidopsis proteins.(DOCX)  Click here for additional data file
Genes (6): ARL5B ARF1 ARL2 ARL5A ARL1 ARFRP1
